Gene lists read by software from the paper's tables and supplementary files (Rummagene). Names were converted to human gene symbols, whatever the organism studied; row order is not kept.

Genes (6): ZIC2, ZIC5, DRC11, ACKR3, PCCA, CLYBL
Column: v1.xml-Table_II-Gene

Paper: PMC3715301
